Paper: PMC9391468
Source: Rummagene, which extracts columns of genes from supplementary tables. Genes are given as human symbols even where the study used another organism, and not in the table's order.

Column: 41598_2022_18296_MOESM1_ESM.docx-3-Target_name
Caption: THEMIS (in Naïve CD8+ T cells) promoter regions (ChiCAGO score ≥ 521; Supplementary Table **S1**)  Supplementary Information
Genes (7): KLF16, KLF5, RREB1, SP1, SP2, SP3, ZNF263

Column: 41598_2022_18296_MOESM1_ESM.docx-5-Protein
Caption: THEMIS (in Naïve CD8+ T cells) promoter regions (ChiCAGO score ≥ 521; Supplementary Table **S1**)  Supplementary Information
Genes (5): GATA3, PHOX2A, POLR2A, RFX3, RFX5
